Paper: PMC1774575
Source: Rummagene, which extracts columns of genes from supplementary tables. Genes are given as human symbols even where the study used another organism, and not in the table's order.

Column: 1471-2407-6-287.nxml--Loci
Caption: manufacture. Ten polymorphic alleles in 8 genes were investigated using PCR based techniques (Table **1**)  Characteristics of selected genes in this studyCYP1A1CYP1B1CYP2A6CYP2E1GSTM1GSTT1GSTP1EHPX 113EPHX 139
Genes (7): CYP1A1, CYP1B1, CYP2A6, CYP2E1, GSTM1, GSTP1, GSTT1
